Gene lists read by software from the paper's tables and supplementary files (Rummagene). Names were converted to human gene symbols, whatever the organism studied; row order is not kept.

Genes (7): BAG6 C6orf47 F2 F3 F5 GPANK1 PRB3
Column: main.nxml--In_vitro
Caption: To examine the HA-degrading capability of each formula group (F1∼F5) (**Table 1**)  Formulation and treatment groups used in this study (in vitro and in vivo)F1F2F3F4F5In vivo studyG1G2G3G4G5

Paper: PMC8627971
